Paper: PMC5884841
Gene lists read by software from the paper's tables and supplementary files (Rummagene). Names were converted to human gene symbols, whatever the organism studied; row order is not kept.

Column: 41408_2018_72_MOESM4_ESM.xlsx-Sheet1-Unnamed_4
Caption: or TET2. Two missense variants of unknown significance were present in TET1 (Supplementary Table **S2**)  Supplemental Table S2
Genes (28): ATP10B, CCDC180, CD74, CLEC18B, CNTN5, COL5A3, DEUP1, DLC1, DNMT3A, EPPK1, FCGBP, FLG, HYDIN, IQCN, KANSL1, KMT2C, MROH5, MUC16, MUC5B, NAV1, NPM1, NRAS, OR11H12, PKD1L2, TET1, UNC5B, VARS2, ZBTB33
